Paper: PMC10039030
Gene lists read by software from the paper's tables and supplementary files (Rummagene). Names were converted to human gene symbols, whatever the organism studied; row order is not kept.

Column: 41419_2023_5741_MOESM5_ESM.docx-0-Gene
Caption: Total RNA was isolated using TRIzol reagent (Tsingke, Beijing, China). A **1**  Supplementary tables
Genes (5): GAPDH, GPAT3, IL6, CCL2, NLRP3
